Gene lists read by software from the paper's tables and supplementary files (Rummagene). Names were converted to human gene symbols, whatever the organism studied; row order is not kept.

Genes (13): RYR2 SLC8A1 TNNI3 PPARA COX6A2 MYH7 MYL7 TNNT2 TNNI1 CKMT2 KCNJ2 GAPDH MYH6
Column: cvad004.nxml--Genes
Caption: **Table 1**  Reverse transcription-quantitative real-time polymerase chain reaction primer sequences used in this studyGAPDHTNNI1TNNI3TNNT2MYH6MYH7MLC2vMLC2aPPARACOX6A2CKMT2SERCA 2RYR2NCX1Cx43KCNJ2

Paper: PMC10153642
